Gene lists read by software from the paper's tables and supplementary files (Rummagene). Names were converted to human gene symbols, whatever the organism studied; row order is not kept.

Genes (7): NXF1, ARCN1, NUP98, ATP6AP1, RPS14, COPA, PGD
Column: pone.0197246.s001.xlsx-NHBE_knockdown_data-Gene_or_combination; pone.0197246.s001.xlsx-NHBE_knockdown_data-Target_Name
Caption: 24 hours post transfection. Knockdown data for additional combinations of targets is presented in **S1 Table**  Individual and combinatorial mRNA knockdown in NHBE cells.(XLSX)  Click here for additional data file

Paper: PMC5959063
